Source: Rummagene, which extracts columns of genes from supplementary tables. Genes are given as human symbols even where the study used another organism, and not in the table's order.

Genes (981): ABCA1, ABCB1, ABCC4, ABCC5, ABCG1, ABHD17C, ABHD3, ABR, ABTB2, ABTB3, ACSL4, ACSM3, ACTB, ACTG1, ACTN1, ADAM28, ADARB1, ADCY9, ADGRE2, ADGRE5, ADGRG5, ADGRG6, AFF2, AFF3, AHCYL2, AHNAK, AHR, AIG1, AKAP13, AKR1C3, ALCAM, ALDH1A1, ALDH2, AMMECR1, ANGPT1, ANKRD6, ANLN, ANP32E, ANTXR2, ANXA1, ANXA2, AOAH, AP1S3, APBB2, APOLD1, APP, AREG, ARHGAP10, ARHGAP11A, ARHGAP11B, ARHGAP21, ARHGAP25, ARHGAP26, ARHGAP31, ARHGAP32, ARID5B, ARL15, ARL6IP1, ASAP1, ASPM, ATAD2, ATAD5, ATF3, ATF7IP2, ATP10A, ATP10D, ATP11A, ATP2B1, ATP2C1, ATP5IF1, ATP5MC1, ATP5MC3, ATP8B4, AUTS2, AVP, AZU1, BAALC, BACH2, BAHCC1, BANK1, BARD1, BASP1, BBS9, BCL2, BEX1, BHLHE40, BICC1, BID, BIRC5, BLM, BLVRB, BMP2K, BOLA3, BRCA1, BRCA2, BRIP1, BTG2, BUB1, BUB1B, C12orf75, C1QBP, C1QTNF4, CA2, CABLES1, CACNB2, CACNB4, CACYBP, CALCRL, CALM2, CALN1, CALR, CAMK1D, CAMKMT, CARMIL1, CASK, CAST, CAT, CCDC112, CCDC150, CCDC200, CCDC50, CCDC7, CCNA2, CCNB1, CCNB2, CCND3, CCNE2, CCSER1, CCT5, CCT6A, CD44, CD48, CD52, CD63, CD69, CD74, CD79B, CD83, CD96, CDC42BPA, CDC45, CDC6, CDCA4, CDCA5, CDK4, CDKN1A, CDKN2D, CDKN3, CDR2, CDT1, CEBPA, CEBPB, CEBPD, CELF2, CEMIP, CENPE, CENPF, CENPH, CENPK, CENPM, CENPN, CENPP, CENPU, CENPW, CENPX, CEP128, CEP152, CFD, CHAF1A, CHEK1, CHRM3, CHST11, CIITA, CIP2A, CIT, CITED2, CITED4, CKS1B, CKS2, CLDN10, CLEC11A, CLEC12A, CLSPN, CLU, CNKSR3, COBLL1, COL23A1, COL24A1, CORO1A, COTL1, CPA3, CPPED1, CPQ, CPVL, CRACD, CRADD, CREB5, CRIM1, CRIP1, CRPPA, CRYBG1, CSF2RA, CSF2RB, CSF3R, CSGALNACT1, CSKMT, CST3, CST7, CSTA, CTDSPL, CTNNAL1, CTNNBL1, CTSG, CTSZ, CXCL8, CXCR4, CYB5D2, CYBA, CYP7B1, CYRIA, CYTH3, CYTL1, DAAM1, DAB1, DACH1, DAD1, DAPP1, DCLK2, DDAH1, DDI2, DDIT4, DENND1A, DEPTOR, DGKD, DGKH, DHFR, DHRS3, DIAPH2, DIAPH3, DISC1, DIXDC1, DLC1, DLG2, DNA2, DNAH14, DNAJA4, DNAJC6, DNAJC9, DNMT1, DNPH1, DOCK1, DOCK10, DOCK3, DOCK4, DOCK5, DPH6, DPP10, DPYSL3, DSCC1, DST, DTL, DTWD2, DTYMK, DUSP1, DUSP2, DUSP6, DUT, DYNC2H1, DYNLL1, E2F1, ECT2, EEF1B2, EEPD1, EGR1, EIF3A, EIF5A, ELANE, ELL2, ELMO1, ELOVL6, ELOVL7, ELP4, EMILIN2, EMP3, ENPP2, EPB41L2, EPB41L3, EPSTI1, EREG, ERG, ESR1, ETV3, ETV6, EVI5, EXO1, EXOC6B, F13A1, FABP5, FAM107B, FAM13A, FANCA, FANCC, FANCD2, FANCI, FBN2, FBXL13, FBXL20, FBXO5, FBXW7, FCER1G, FCGRT, FCHSD2, FECH, FEN1, FER, FERMT3, FGD4, FGF13, FGFR1, FHIT, FHL1, FIGN, FKBP4, FLT3, FNDC3B, FOS, FOSB, FOSL1, FOSL2, FOXM1, FOXO1, FRMD3, FRY, FTH1, FXN, FYB1, GADD45A, GADD45B, GALC, GALNT14, GALNT3, GAPDH, GAS7, GATA2, GCNT2, GINS2, GLRX, GLRX5, GLUL, GMNN, GMPR, GNAI1, GNG2, GNG7, GPHN, GPRIN3, GRAMD1B, GRB10, GRK3, GRK5, GSN, GSTP1, GTSE1, GTSF1, GXYLT2, GYPC, H1-0, H1-10, H1-2, H1-3, H1-4, H1-5, H2AC11, H2AC12, H2AC16, H2AC17, H2AC20, H2AC6, H2AX, H2AZ1, H3-3B, H3C10, H3C2, H3C4, H4C3, HAVCR2, HBB, HBEGF, HCK, HCST, HDAC9, HEBP1, HELLS, HERPUD1, HFM1, HGF, HIP1, HIVEP3, HLA-DPA1, HLA-DPB1, HLA-DQB1, HLA-DRA, HLA-DRB1, HLTF, HMBS, HMGA1, HMGB1, HMGB2, HMGN2, HMGN5, HNRNPA2B1, HNRNPAB, HNRNPLL, HOPX, HPGDS, HRH2, HSP90AA1, HSP90AB1, HSP90B1, HSPA1A, HSPA5, HSPA8, HSPD1, HSPE1, HSPH1, ID1, ID2, IER2, IER3, IFI27, IFI6, IFIT3, IFITM3, IGFBP2, IGFBP7, IGLL1, IKZF2, IL1RAP, IMMP2L, INPP4B, IQCJ-SCHIP1, IRF1, ISG15, ISOC2, ITGA9, ITGAL, ITGB2, ITGB8, ITM2C, ITPR2, JAM3, JUN, JUNB, KAZN, KCNQ5, KHDRBS2, KHDRBS3, KIAA0825, KIAA1328, KIAA1958, KIF11, KIF14, KIF15, KIF20B, KIF23, KIF4A, KIT, KLF2, KLF4, KLF6, KLHL13, KNL1, KSR1, KYNU, L3MBTL4, LCP1, LDHA, LDLRAD4, LEPR, LGALS1, LHFPL6, LIG1, LITAF, LMNA, LMNB1, LMO4, LPCAT3, LRIG1, LRMDA, LRRC75A, LRRC8C, LSP1, LST1, LXN, LYAR, LYN, LYZ, MACC1, MAD2L1, MAFF, MAGI3, MAK, MALRD1, MALT1, MAMDC2, MAML2, MAN1A1, MANF, MAP2K1, MAP2K2, MAP3K8, MARCHF3, MARCKS, MARCKSL1, MAST4, MASTL, MBOAT2, MCL1, MCM10, MCM3, MCM4, MCM5, MCM6, MCM7, MCOLN2, MCTP1, MCTP2, MDFIC, MDK, MDM2, MECOM, MED12L, MEF2A, MEF2C, MEIS1, MELK, MGST1, MICOS10, MIF, MIMS2, MINPP1, MKI67, MLLT3, MMRN1, MMS22L, MND1, MNDA, MOB1B, MOB3B, MOK, MPC2, MPO, MPP7, MPST, MRPL12, MRPS34, MS4A3, MT-CO2, MT-CO3, MT-ND5, MT1X, MT2A, MTHFD1L, MTUS2, MXD3, MYADM, MYBL2, MYC, MYO1D, MYO1E, MYO1F, MZB1, NAA38, NAALADL2, NAMPT, NASP, NAV1, NBEA, NCALD, NCAPG, NCAPG2, NCAPH, NDC1, NDC80, NDUFS5, NEDD4L, NEDD9, NEGR1, NEK10, NETO2, NFIA, NFIL3, NFKB1, NFKBIA, NFKBIZ, NHSL1, NIBAN1, NKAIN2, NKG7, NME1, NME4, NMNAT3, NOP10, NPDC1, NPW, NR4A1, NR4A2, NR4A3, NRG4, NRGN, NUCKS1, NUCLEOLIN, NUF2, NUSAP1, OASL, OAT, ODC1, OPHN1, ORC1, ORC6, OSBPL3, OSM, OTULINL, P2RY8, PA2G4, PAG1, PALM2AKAP2, PAM, PARD3, PARD3B, PARP8, PCBP3, PCLAF, PCNA, PCSK5, PDE3B, PDE4B, PDE4D, PDE7A, PDE7B, PDGFD, PDIA6, PDLIM1, PDLIM5, PDZD8, PEAK1, PECAM1, PFN1, PHGDH, PHTF1, PIEZO2, PIK3AP1, PIK3CD, PIK3R1, PIK3R5, PIP4K2A, PIP5K1B, PITPNC1, PKM, PLAC8, PLAGL1, PLAUR, PLCB1, PLCB4, PLD1, PLD4, PLEK, PLIN2, PLXDC2, PMAIP1, POLA1, POLE, POLE2, POLQ, POLR2L, POU2F2, PPIA, PPIF, PPM1H, PPM1L, PPP1R12B, PPP1R16B, PPP1R9A, PPP2R3A, PRAG1, PRAM1, PRC1, PRDX1, PRDX2, PRELID1, PREX2, PRIM2, PRKAR2B, PRKCA, PRKCB, PRKCE, PRKDC, PRKG1, PRKN, PROM1, PRR11, PRR16, PRSS57, PRTN3, PSD3, PSTPIP2, PTK2, PTMA, PTMS, PTPN14, PTPRD, PTPRE, PTPRJ, PTPRM, PTTG1, PUDP, QTMAN, RAB11FIP1, RAB27B, RAB31, RAB32, RAD51, RAD51AP1, RAD51B, RAN, RANBP1, RANBP17, RAP1GAP2, RAPGEF1, RASA3, RASAL2, RASGRP3, RBL1, RBM47, RBPMS, RCAN3, RCSD1, RETN, RETREG1, REXO2, RFX2, RFX3, RFX8, RGCC, RGS18, RGS2, RHEX, RIF1, RIN2, RNASE2, RNASE3, RNF130, RNF220, RNLS, RPL22L1, RPS6KA2, RPS6KA5, RRM1, RRM2, RTTN, RUNX2, RUNX3, S100A10, S100A11, S100A4, S100A6, S100Z, SAE1, SAMD4A, SAMHD1, SAMSN1, SAT1, SBF2, SDF2L1, SDK2, SEC24D, SEL1L3, SELL, SEMA4D, SERPINB1, SERPINB10, SERPINB8, SERPINE2, SFMBT1, SFMBT2, SGPP1, SH3BGRL3, SH3BP5, SHCBP1, SHROOM4, SIPA1L1, SKA3, SKI, SLA, SLC12A6, SLC15A4, SLC16A10, SLC1A3, SLC22A15, SLC24A3, SLC2A13, SLC2A3, SLC2A5, SLC38A1, SLC39A11, SLC39A8, SLC40A1, SLC43A2, SLC44A1, SLC66A2, SLC7A5, SLCO3A1, SLCO5A1, SMC1A, SMC2, SMC4, SMIM10, SMIM14, SMIM24, SMYD3, SNCA, SNRPG, SNTB1, SOCS3, SOD1, SORL1, SOS1, SOX4, SPC25, SPECC1, SPI1, SPINK2, SPIRE1, SPNS3, SPRED1, SPRED2, SPSB1, SRGAP3, SRGN, SRM, SSX2IP, ST3GAL6, ST6GALNAC3, ST8SIA6, STARD9, STAT1, STAT4, STIL, STK32B, STK33, STMN1, STON2, STOX2, STXBP5, SUCLG2, SUCNR1, SUMF1, SUPT16H, SUPT3H, SVIL, SYNGR1, SYT1, SYTL3, TACC3, TAF4B, TAFA2, TAMALIN, TANC1, TANC2, TASL, TBC1D32, TBC1D8, TCF4, TCF7L2, TENT5A, TESC, TEX14, TFDP1, TFPI, TFRC, TGFB1, TGFBR2, TIGAR, TIMP1, TIPARP, TK1, TLE4, TMEM131L, TMEM141, TMEM14B, TMEM14C, TMEM163, TMEM164, TMPO, TMSB10, TMSB4X, TMTC2, TNFAIP3, TNFAIP8, TNFRSF10C, TNFRSF21, TNFSF13B, TNIK, TOMM40, TOP2A, TOX, TPI1, TPK1, TPM4, TPSAB1, TPST1, TPX2, TRERF1, TRH, TRIM24, TSC22D3, TSPAN14, TSPAN5, TSPOAP1, TST, TTC27, TTC28, TTC7A, TTK, TUBA1A, TUBA1B, TUBA1C, TUBB, TUBB4B, TUBB6, TXK, TXNIP, TYMS, TYROBP, UBAC1, UBASH3B, UBE2C, UBE2E2, UBE2S, UGCG, UGGT2, UHRF1, UNG, UPP1, UROD, VASP, VCL, VEGFA, VIM, VWDE, WDFY3, WDHD1, WDR49, WDR62, WDR76, WRN, WWC2, WWOX, XKR6, XRCC2, YBX1, ZBTB16, ZBTB20, ZC4H2, ZCCHC7, ZEB1, ZEB2, ZFP36, ZFP36L1, ZFP36L2, ZFYVE28, ZGRF1, ZHX3, ZMYND8, ZNF331, ZNF367, ZNF438, ZNF704, ZNF804A, ZSWIM5, ZWINT
Column: 41588_2026_2751_MOESM4_ESM.xlsx-Table_S5-_DEA_NP-Supplementary_Table_5_Differential_Gene_Expression_Analysis_-_IFNa-treated_versus_baseline_CD34_cells_per_celltype

Genes (970): ABCA1, ABCB1, ABCC4, ABCG1, ABHD17C, ABHD3, ABR, ABTB2, ABTB3, ACSL4, ACSM3, ACTB, ACTG1, ADAM19, ADAM28, ADARB1, ADCY9, ADGRE5, ADGRG5, ADGRL3, AFF3, AHCYL2, AHNAK, AHR, AIG1, AKAP13, AKR1C3, ALCAM, ALDH2, ALOX5, ALOX5AP, AMMECR1, ANGPT2, ANLN, ANP32E, ANTXR2, ANXA1, ANXA2, AOAH, AP1S3, APOLD1, APP, AREG, ARHGAP10, ARHGAP11A, ARHGAP11B, ARHGAP21, ARHGAP24, ARHGAP25, ARHGAP26, ARHGAP31, ARHGAP32, ARHGAP42, ARID5B, ARL15, ARL4C, ARL6IP1, ARSI, ASAP1, ASF1B, ASPM, ATAD2, ATAD5, ATF3, ATF7IP2, ATP10A, ATP10D, ATP11A, ATP2B1, ATP2C1, ATP5IF1, ATP5MC1, ATP5MC3, ATP8B4, AURKB, AUTS2, AVP, BAALC, BACH2, BAHCC1, BANK1, BARD1, BASP1, BBS9, BCAR3, BCL2, BHLHE40, BICC1, BID, BIRC5, BLK, BLM, BLNK, BLVRB, BMP2K, BOLA3, BRCA1, BRCA2, BRIP1, BTG2, BUB1, BUB1B, C12orf75, C1QBP, CACNB4, CACYBP, CALCRL, CALM2, CALR, CAMK1D, CAMKMT, CARD11, CARMIL1, CASK, CAST, CAT, CCDC112, CCDC150, CCDC200, CCDC50, CCDC7, CCNA2, CCNB1, CCNB2, CCND3, CCNE2, CCSER1, CCT5, CCT6A, CD36, CD44, CD48, CD52, CD63, CD69, CD74, CD79A, CD83, CD86, CDC25C, CDC42BPA, CDC45, CDC6, CDCA2, CDCA4, CDCA5, CDCA8, CDH1, CDK1, CDK4, CDKN1A, CDKN1C, CDKN2D, CDKN3, CDR2, CDT1, CELF2, CENPA, CENPE, CENPF, CENPH, CENPK, CENPM, CENPN, CENPP, CENPU, CENPW, CENPX, CEP112, CEP128, CEP152, CEP55, CHAF1A, CHEK1, CHST11, CIB2, CIITA, CIP2A, CIT, CITED2, CITED4, CKAP2L, CKS1B, CKS2, CLEC11A, CLEC12A, CLEC4C, CLNK, CLSPN, CMTM8, CNKSR3, COBLL1, COL24A1, CORO1A, COTL1, CPED1, CPPED1, CPQ, CPVL, CRACD, CRADD, CREB5, CRIM1, CRIP1, CRYBG1, CSF2RA, CSF2RB, CSGALNACT1, CST3, CTDSPL, CTNNAL1, CTNNBL1, CTSZ, CUBN, CUX2, CXCR4, CYBA, CYBB, CYP46A1, CYRIA, CYTH3, CYTH4, DAAM1, DACH1, DAD1, DAPP1, DCLK2, DDI2, DDIT4, DENND1A, DGKD, DHFR, DIAPH2, DIAPH3, DISC1, DLGAP5, DNA2, DNAJC6, DNAJC9, DNMT1, DOCK1, DOCK10, DOCK3, DOCK4, DOCK5, DPH6, DPP10, DSCC1, DST, DTL, DTWD2, DTX4, DTYMK, DUSP1, DUSP2, DUSP4, DUSP5, DUSP6, DUT, DYNLL1, E2F1, E2F2, E2F7, E2F8, ECE1, ECT2, EEF1B2, EEPD1, EIF3A, EIF5A, ELL2, ELMO1, ELP4, EMILIN2, EMP1, EMP3, ENPP2, EPB41L2, EPB41L3, EPHB1, EPSTI1, ESCO2, ETV3, ETV6, EVI5, EXO1, EXOC6B, EXT1, FABP5, FAM107B, FAM111B, FAM13A, FANCA, FANCC, FANCD2, FANCI, FBXL20, FBXO5, FBXW7, FCER1A, FCER1G, FCGRT, FCHSD2, FCRLA, FECH, FEN1, FER, FERMT3, FGF13, FHIP1A, FHIT, FHL1, FKBP4, FLT3, FMN1, FNDC3B, FOS, FOSB, FOSL1, FOSL2, FOXM1, FOXO1, FRY, FTH1, FYB1, GADD45A, GADD45B, GALC, GALNT3, GAPDH, GAS7, GCNT2, GFRA1, GINS2, GLRX, GLRX5, GLT1D1, GLUL, GMNN, GMPR, GNAI1, GNG2, GNG7, GPHN, GPR137C, GPR155, GPR183, GPRIN3, GRAMD1B, GRB10, GRIP1, GRK3, GSN, GSTP1, GTSE1, GTSF1, GXYLT2, GYPC, GZMB, H1-0, H1-10, H1-2, H1-3, H1-4, H1-5, H2AC11, H2AC12, H2AC13, H2AC14, H2AC16, H2AC17, H2AC20, H2AC6, H2AX, H2AZ1, H2BC9, H3-3B, H3C10, H3C2, H3C3, H3C4, H3C7, H3C8, H4C3, H4C8, HAVCR2, HBB, HCK, HCST, HDAC9, HEBP1, HELLS, HERPUD1, HES4, HES6, HHIP, HIP1, HIVEP3, HJURP, HLA-DPA1, HLA-DPB1, HLA-DQA1, HLA-DQB1, HLA-DRA, HLA-DRB1, HLTF, HMGA1, HMGB1, HMGB2, HMGN2, HMGN5, HMMR, HNRNPA2B1, HNRNPAB, HS3ST1, HSP90AA1, HSP90AB1, HSP90B1, HSPA5, HSPA8, HSPD1, HSPE1, HSPH1, ICAM1, ID1, ID2, IER2, IFI27, IFI6, IFIT2, IGF2R, IGFBP7, IGLL1, IKZF2, IL10RA, IL1RAP, IL2RA, IMMP2L, INCENP, INPP4B, IPCEF1, IRF1, IRF4, IRF8, ISG15, ISOC2, ITGA9, ITGAL, ITGB2, ITGB7, ITGB8, ITM2C, ITPR2, JAML, JAZF1, JCHAIN, JUN, JUNB, KCNE5, KCNK1, KCNK10, KCNQ5, KHDRBS2, KIAA1328, KIAA1958, KIF11, KIF14, KIF15, KIF18B, KIF20B, KIF23, KIF2C, KIF4A, KIFC1, KIT, KLF2, KLF4, KLF6, KLHL13, KNL1, KSR1, KYNU, L3MBTL4, LCP1, LDHA, LDLRAD4, LGALS1, LGMN, LIG1, LILRA4, LILRB4, LITAF, LMNA, LMNB1, LMO4, LPAR1, LPCAT3, LRIG1, LRMDA, LRRC75A, LRRC8C, LSP1, LST1, LTB, LY86, LYN, LYZ, MACC1, MAD2L1, MALRD1, MALT1, MAML2, MAN1A1, MANF, MAP2K1, MAP2K2, MAP3K8, MARCHF1, MARCHF3, MARCKS, MARCKSL1, MASTL, MBOAT2, MCL1, MCM10, MCM3, MCM4, MCM5, MCM6, MCM7, MCOLN2, MCTP1, MCTP2, MDFIC, MDK, MDM2, MED12L, MEF2A, MEF2C, MEIS1, MELK, MICAL2, MICOS10, MIF, MKI67, MLLT3, MMRN1, MMS22L, MND1, MOB1B, MOB3B, MPC2, MPEG1, MPO, MPST, MRPL12, MRPS34, MS4A4E, MT-CO2, MT-CO3, MT-ND5, MT2A, MTHFD1L, MXD3, MYADM, MYBL2, MYH10, MYLK, MYO1D, MYO1E, MYO1F, MZB1, NAA38, NAALADL2, NAMPT, NASP, NAV1, NBEA, NCAPG, NCAPG2, NCAPH, NDC1, NDC80, NDUFS5, NEDD4L, NEDD9, NEGR1, NEK2, NFIL3, NFKB1, NFKBIA, NFKBIZ, NHSL1, NIBAN1, NIBAN3, NKAIN2, NKG7, NME1, NME4, NOP10, NR4A1, NR4A2, NR4A3, NRG4, NRP1, NUCKS1, NUCLEOLIN, NUF2, NUSAP1, OAT, ODC1, ORC1, ORC6, OSBPL3, OTULINL, P2RY14, P2RY6, P2RY8, P3H2, PA2G4, PACSIN1, PAG1, PALD1, PALM2AKAP2, PAM, PARP8, PBK, PCBP3, PCDH9, PCED1B, PCLAF, PCNA, PDE3B, PDE4A, PDE4B, PDE4D, PDE7A, PDIA6, PDLIM1, PDLIM5, PDZD8, PEAK1, PECAM1, PFN1, PHEX, PHGDH, PHLDB2, PHTF1, PIK3AP1, PIK3CD, PIK3R1, PIK3R5, PIP4K2A, PITPNC1, PKIA, PKM, PLAC8, PLAGL1, PLAUR, PLCB1, PLCB4, PLD4, PLEK, PLIN2, PLXDC2, PLXNA4, PMAIP1, POLA1, POLE, POLE2, POLQ, POLR2L, POU2F2, PPIA, PPIF, PPM1H, PPM1L, PPP1R12B, PPP1R14A, PPP1R14C, PPP1R16B, PPP2R2B, PRAG1, PRAM1, PRC1, PRDX1, PRDX2, PRELID1, PRIM2, PRKAR2B, PRKCA, PRKCB, PRKCE, PRKDC, PROC, PRR11, PRSS57, PRTFDC1, PSTPIP2, PTK2, PTMA, PTMS, PTPRD, PTPRE, PTPRJ, PTPRM, PTPRS, PTTG1, PUDP, QTMAN, RAB11FIP1, RAB27B, RAB31, RAB32, RACGAP1, RAD51, RAD51AP1, RAD51B, RAN, RANBP1, RANBP17, RAP1GAP2, RAPGEF1, RASA3, RASD1, RBL1, RBM47, RBMS3, RBPMS, RCAN3, RCSD1, RETREG1, REXO2, RFX2, RFX3, RGCC, RGL1, RGS1, RGS2, RHBDL3, RHEX, RIF1, RIPOR3, RNF130, RNF220, RNLS, RORA, RPL22L1, RPS6KA2, RPS6KA5, RRM1, RRM2, RTKN2, RTTN, RUBCNL, RUNX2, RUNX3, S100A10, S100A4, S100A6, SACK1D, SAE1, SAMD12, SAMHD1, SAMSN1, SAT1, SBF2, SCPEP1, SCT, SDF2L1, SDK2, SEC24D, SEL1L3, SELL, SEMA3C, SEMA4D, SERPINB1, SERPINB8, SERPINB9, SERPINE2, SETBP1, SFMBT1, SFMBT2, SGPP1, SH3BGRL3, SH3BP5, SH3RF3, SHCBP1, SHD, SIGLEC6, SIPA1L1, SKA3, SKI, SLC12A6, SLC15A4, SLC16A10, SLC2A1, SLC2A13, SLC35F3, SLC38A1, SLC39A11, SLC39A8, SLC41A2, SLC43A2, SLC44A1, SLC66A2, SLC7A11, SLC7A5, SLC8A1, SLCO3A1, SMC1A, SMC2, SMC4, SMIM14, SMIM24, SMPD3, SMYD3, SNCA, SNRPG, SNTB1, SOCS3, SOD1, SORL1, SOS1, SOX4, SPC24, SPC25, SPECC1, SPI1, SPIB, SPINK2, SPNS3, SPRED2, SPSB1, SRGAP3, SRGN, SRM, SSX2IP, ST14, ST3GAL6, STARD9, STAT1, STAT4, STIL, STK32B, STMN1, STXBP5, SUCLG2, SULF2, SUMF1, SUPT16H, SUPT3H, SVIL, SYCP2L, SYNE2, SYNGR1, SYTL3, TACC3, TAF4B, TAFA2, TAMALIN, TANC1, TANC2, TASL, TBC1D32, TBC1D8, TCF4, TCF7L2, TENT5A, TESC, TEX14, TFDP1, TFPI, TFRC, TGFB1, TGFBI, TGFBR2, THBD, TIAM1, TIGAR, TIMP1, TIPARP, TK1, TLE1, TLE4, TMEM117, TMEM131L, TMEM141, TMEM14B, TMEM14C, TMEM164, TMPO, TMSB10, TMSB4X, TNFAIP3, TNFAIP8, TNFRSF21, TNFSF13B, TNNI2, TOMM40, TOP2A, TOX, TPI1, TPK1, TPM2, TPM4, TPX2, TRERF1, TRIM2, TRIM24, TSC22D3, TSPAN14, TSPOAP1, TTC27, TTC28, TTC7A, TTK, TTN, TUBA1A, TUBA1B, TUBA1C, TUBB, TUBB4B, TUBB6, TXNIP, TYMS, TYROBP, UBAC1, UBASH3B, UBE2C, UBE2E2, UBE2S, UBE2T, UGCG, UHRF1, UROD, UST, VASH2, VASP, VCL, VIM, VPREB1, WDHD1, WDR49, WDR62, WDR76, WNT9A, WRN, WWOX, XKR6, XRCC2, YBX1, ZBTB20, ZC4H2, ZCCHC7, ZEB1, ZEB2, ZFP36, ZFP36L1, ZFP36L2, ZFYVE28, ZGRF1, ZHX3, ZMYND8, ZNF331, ZNF367, ZNF438, ZNF704, ZNF804A, ZWINT
Column: 41588_2026_2751_MOESM4_ESM.xlsx-Table_S5-_DEA_pDCP-Supplementary_Table_5_Differential_Gene_Expression_Analysis_-_IFNa-treated_versus_baseline_CD34_cells_per_celltype

Genes (794): ABCA1, ABCB1, ABCC4, ABCG1, ABHD17C, ABHD3, ABR, ABTB3, ACSL4, ACSM3, ACTB, ACTG1, ACTN1, ADAM28, ADARB2, ADGRE2, ADGRE5, AFF3, AHCYL2, AHNAK, AHR, AKAP12, AKAP13, AKR1C3, ALCAM, ALDH1A1, AMMECR1, ANGPT1, ANKH, ANP32E, ANTXR2, ANXA1, ANXA2, AOAH, APOLD1, APP, AREG, ARHGAP10, ARHGAP11A, ARHGAP11B, ARHGAP25, ARHGAP26, ARHGAP32, ARHGAP42, ARID5B, ARL15, ARL4C, ARL6IP1, ARSI, ASAP1, ATAD2, ATAD5, ATF3, ATF7IP2, ATP10A, ATP10D, ATP11A, ATP2B1, ATP2C1, ATP5IF1, ATP5MC1, ATP5MC3, ATP8B4, AUTS2, AVP, BAALC, BACH2, BAHCC1, BANK1, BARD1, BASP1, BBS9, BCAR3, BCL2, BHLHE40, BID, BLK, BLM, BLNK, BMP2K, BOLA3, BRCA2, BRIP1, BTG2, C12orf75, C1QBP, C1QTNF4, CACYBP, CALCRL, CALM2, CALN1, CALR, CAMK1D, CAMKMT, CARD11, CASK, CAST, CAT, CCDC200, CCDC50, CCDC7, CCND3, CCSER1, CCT5, CCT6A, CD22, CD24, CD44, CD48, CD52, CD63, CD69, CD74, CD79A, CD79B, CD83, CD96, CDC42BPA, CDCA4, CDH2, CDK4, CDKN2D, CDR2, CDT1, CELF2, CEMIP, CENPE, CENPF, CENPH, CENPK, CENPN, CENPP, CENPU, CENPW, CENPX, CEP112, CEP128, CEP152, CHAF1A, CHEK1, CHST11, CIITA, CIP2A, CITED2, CITED4, CKS1B, CKS2, CLEC11A, CLSPN, CLSTN2, CMTM8, COBLL1, COL24A1, COL5A1, CORO1A, CPPED1, CPQ, CRACD, CRADD, CREB5, CRIM1, CRIP1, CRYBG1, CSF3R, CSGALNACT1, CSKMT, CST3, CTDSPL, CTNNAL1, CTNNBL1, CUBN, CXCR4, CYBA, CYGB, CYRIA, CYTH3, CYTL1, DAAM1, DAB1, DACH1, DAD1, DAPP1, DDI2, DDIT4, DENND1A, DGKD, DHFR, DHRS3, DIAPH2, DIAPH3, DISC1, DNA2, DNAJC9, DNMT1, DNPH1, DNTT, DOCK1, DOCK10, DOCK4, DOCK5, DPH6, DPP10, DST, DTL, DTWD2, DTYMK, DUSP1, DUSP6, DUT, DYNLL1, E2F1, EBF1, EEF1B2, EEPD1, EIF3A, EIF5A, ELL2, ELMO1, ELP4, EMILIN2, EMP1, EMP3, ENPP2, EPB41L2, EPSTI1, ERG, ESR1, ETV3, ETV6, EXOC6B, FABP5, FAM107B, FAM13A, FANCA, FANCC, FANCD2, FANCI, FBXL13, FBXL20, FBXW7, FCHSD2, FER, FERMT3, FGF13, FGFR1, FHIT, FHL1, FKBP4, FLT3, FNDC3B, FOS, FOSB, FOSL2, FOXO1, FRY, FTH1, GADD45A, GADD45B, GALNT14, GALNT3, GAPDH, GAS7, GCNT2, GINS2, GLRX, GLRX5, GLUL, GMNN, GNAI1, GNG2, GNG7, GPHN, GPRIN3, GRAMD1B, GRB10, GRK3, GRK5, GSN, GSTP1, GYPC, H1-0, H1-10, H1-2, H1-3, H1-4, H1-5, H2AC20, H2AC6, H2AX, H2AZ1, H3-3B, H3C4, H4C3, HBB, HCST, HDAC9, HEBP1, HELLS, HERPUD1, HGF, HHIP, HIP1, HIVEP3, HLA-DPA1, HLA-DPB1, HLA-DQA1, HLA-DQB1, HLA-DRA, HLA-DRB1, HLTF, HMGA1, HMGB1, HMGB2, HMGN2, HNRNPA2B1, HNRNPAB, HOPX, HSP90AA1, HSP90AB1, HSP90B1, HSPA5, HSPA8, HSPD1, HSPE1, HSPH1, ID2, ID3, IER2, IFI27, IFI6, IFIT3, IFITM3, IGF2R, IGFBP7, IGLL1, IL12RB2, IL1RAP, IL7R, IMMP2L, INPP4B, IRF1, IRF8, ISG15, ISOC2, ITGA9, ITGAL, ITGB2, ITM2C, ITPR2, ITSN1, JAZF1, JCHAIN, JUN, JUNB, KAZN, KCNQ5, KHDRBS2, KIAA0825, KIAA1328, KIAA1958, KIF11, KIF20B, KIT, KLF2, KLF6, KNL1, KSR1, KYNU, L3MBTL4, LCN6, LCP1, LDHA, LDLRAD4, LEF1, LGALS1, LGMN, LHFPL6, LIG1, LITAF, LMNA, LMNB1, LMO4, LPCAT3, LRFN2, LRIG1, LRMDA, LRRC26, LRRC75A, LRRC8C, LSP1, LST1, LTB, LXN, LY86, LYAR, LYN, LYZ, MACC1, MAD2L1, MAFF, MAGI3, MALRD1, MALT1, MAML2, MAN1A1, MANF, MAP2K1, MAP2K2, MAP3K8, MARCHF3, MARCKS, MARCKSL1, MASTL, MBOAT2, MCL1, MCM3, MCM4, MCM5, MCM6, MCM7, MCTP1, MCTP2, MDFIC, MDK, MDM2, MED12L, MEF2A, MEF2C, MEIS1, MICOS10, MIF, MKI67, MLLT3, MME, MMRN1, MMS22L, MOB1B, MOB3B, MPC2, MPO, MPP7, MPST, MRPL12, MRPS34, MS4A1, MT-CO2, MT-CO3, MT-ND5, MT2A, MTHFD1L, MTSS1, MXD3, MYADM, MYC, MYLK, MZB1, NAA38, NAALADL2, NAMPT, NASP, NAV1, NBEA, NCALD, NCAPG2, NDC1, NDUFS5, NEDD9, NEGR1, NEIL1, NFIL3, NFKB1, NFKBIA, NFKBIZ, NHSL1, NIBAN1, NIBAN3, NKAIN2, NKG7, NME1, NME4, NOP10, NPDC1, NPY, NR4A1, NUCKS1, NUCLEOLIN, NUSAP1, ODC1, ORC6, OSBPL3, P2RY14, P2RY8, PA2G4, PAG1, PALD1, PALM2AKAP2, PAM, PARD3, PARP8, PAX5, PCBP3, PCLAF, PCNA, PDE3B, PDE4B, PDE4D, PDE5A, PDE7A, PDE9A, PDIA6, PDLIM1, PDLIM5, PDZD8, PEAK1, PECAM1, PFN1, PHGDH, PHLDB2, PHTF1, PIK3AP1, PIK3CD, PIK3R1, PIK3R5, PIP4K2A, PITPNC1, PKIA, PKM, PLAC8, PLAGL1, PLCB1, PLCB4, PLD1, PLEK, PLIN2, PLXDC2, PMAIP1, POLA1, POLE, POLE2, POLR2L, POU2AF1, PPIA, PPIF, PPM1L, PPP1R12B, PPP1R16B, PPP2R3A, PRAG1, PRAM1, PRC1, PRDX1, PRDX2, PRELID1, PRIM2, PRKAR2B, PRKCB, PRKCE, PRKDC, PROM1, PRSS57, PSD3, PSTPIP2, PTK2, PTMA, PTPRD, PTPRE, PTTG1, PUDP, PXDN, QTMAN, RAB11FIP1, RAB27B, RAB31, RAD51B, RAN, RANBP1, RAP1GAP2, RAPGEF1, RAPGEF5, RASA3, RBL1, RBM47, RBPMS, RCAN3, RCSD1, RETREG1, REXO2, RFX2, RFX3, RGCC, RGS2, RHOB, RIF1, RNF130, RNF220, RNLS, RPL22L1, RPS6KA2, RPS6KA5, RRM1, RTTN, RUNX2, RUNX3, S100A4, S100A6, S100Z, SACK1D, SAE1, SAMD4A, SAMHD1, SAMSN1, SAT1, SBF2, SCML4, SCN3A, SCPEP1, SDF2L1, SDK2, SEC24D, SELL, SEMA3C, SEMA4D, SEMA6A, SERPINB1, SERPINB8, SERPINB9, SERPINE2, SFMBT2, SGPP1, SH3BGRL3, SH3BP5, SH3RF3, SHCBP1, SIPA1L1, SKI, SLC12A6, SLC15A4, SLC2A13, SLC2A3, SLC2A5, SLC38A1, SLC39A11, SLC39A8, SLC43A2, SLC44A1, SLC66A2, SLC7A5, SLC8A1, SLC9A9, SLCO3A1, SLCO5A1, SMC1A, SMC2, SMC4, SMIM14, SMIM24, SMYD3, SNCA, SNRPG, SNTB1, SNX25, SOD1, SORL1, SOS1, SOX4, SPECC1, SPI1, SPINK2, SPNS3, SPON1, SPRED1, SPRED2, SPSB1, SRGN, SRM, SSX2IP, ST3GAL6, STARD9, STAT1, STAT4, STK32B, STK33, STMN1, STS, STXBP5, SUCLG2, SULF2, SUMF1, SUPT16H, SUPT3H, SVIL, SYNGR1, SYTL3, TACC3, TAF4B, TAFA2, TAMALIN, TANC1, TANC2, TBC1D32, TCF4, TCF7L2, TENT5A, TESC, TEX14, TFDP1, TFPI, TFRC, TGFB1, TGFBR2, TIAM1, TIGAR, TIMP1, TIPARP, TLE4, TMEM117, TMEM131L, TMEM141, TMEM14B, TMEM14C, TMEM164, TMEM200A, TMPO, TMSB10, TMSB4X, TNF, TNFAIP3, TNFAIP8, TNFRSF21, TNFSF13B, TNIK, TOMM40, TOX, TPI1, TPK1, TPM4, TRERF1, TRH, TRIM24, TSC22D3, TSPAN14, TSPOAP1, TTC27, TTC7A, TTN, TUBA1A, TUBA1B, TUBA1C, TUBA4A, TUBB, TUBB4B, TUBB6, TXNIP, TYMS, UBAC1, UBASH3B, UBE2E2, UBE2S, UGCG, UHRF1, UROD, UST, VASH2, VASP, VCL, VIM, VPREB1, VPREB3, WDFY3, WDHD1, WDR49, WDR76, WNT9A, WRN, WWOX, YBX1, ZBTB20, ZC4H2, ZCCHC7, ZEB1, ZEB2, ZFP36, ZFP36L1, ZFP36L2, ZFYVE28, ZGRF1, ZHX3, ZMYND8, ZNF331, ZNF367, ZNF438, ZNF704, ZNF804A, ZSWIM5
Column: 41588_2026_2751_MOESM4_ESM.xlsx-Table_S5-_DEA_ProB-Supplementary_Table_5_Differential_Gene_Expression_Analysis_-_IFNa-treated_versus_baseline_CD34_cells_per_celltype

Genes (536): ABCA1, ABCG1, ABHD3, ABTB3, ACSL4, ACSM3, ACTB, ACTG1, ACTN1, ADARB2, ADGRE2, ADGRE5, AFF3, AHCYL2, AHR, AKAP12, AKAP13, ALCAM, ALOX5, ANKH, ANTXR2, APOLD1, APP, AREG, ARHGAP21, ARHGAP25, ARHGAP26, ARHGAP32, ARID5B, ARL15, ARL6IP1, ARPP21, ARSI, ASAP1, ATAD2, ATF7IP2, ATP10A, ATP2B1, ATP2C1, ATP5IF1, ATP5MC1, ATP5MC3, AUTS2, BAALC, BACH2, BAHCC1, BANK1, BARD1, BID, BLK, BLNK, BMP2K, BTG2, C12orf75, C1QBP, C1QTNF4, CACYBP, CALM2, CALR, CAMK1D, CAMK2D, CARD11, CASK, CAST, CAT, CCDC50, CCND3, CCT5, CCT6A, CD22, CD24, CD44, CD52, CD63, CD69, CD74, CD79A, CD79B, CD83, CD9, CD96, CDKN1A, CDKN2D, CDR2, CELF2, CENPP, CENPU, CEP128, CHST11, CIITA, CITED2, CKS2, CLEC11A, CMTM8, COBLL1, COL24A1, COL5A1, CORO1A, CPQ, CRADD, CREB5, CRIM1, CRIP1, CRYBG1, CSGALNACT1, CTNNAL1, CTNNBL1, CXCR4, CYBA, CYGB, CYRIA, CYTH3, DACH1, DAD1, DDI2, DDIT4, DENND1A, DGKD, DIAPH2, DLGAP2, DNMT1, DNTT, DOCK10, DUSP1, DUT, DYNLL1, EBF1, EEF1B2, EIF3A, EIF5A, ELL2, ELMO1, ELP4, EMP3, ENPP2, EPB41L2, EPSTI1, ERG, ETV3, ETV6, EVI5, EXOC6B, EXT1, FABP5, FAM107B, FAM13A, FAM43A, FANCI, FBXL20, FBXW7, FCHSD2, FER, FERMT3, FGFR1, FHIT, FHL1, FKBP4, FLT3, FNDC3B, FOS, FOXO1, FTH1, GADD45A, GADD45B, GALNT14, GALNT3, GAPDH, GAS7, GLRX, GLRX5, GLUL, GNAI1, GNG11, GNG2, GNG7, GPHN, GPR137C, GPR176, GRAMD1B, GRK3, GRK5, GSTP1, GYPC, H1-0, H1-10, H1-2, H1-3, H1-4, H2AC20, H2AC6, H2AZ1, H3-3B, H3C4, H4C3, HBB, HERPUD1, HHIP, HIP1, HIVEP3, HLA-DPA1, HLA-DPB1, HLA-DQA1, HLA-DQB1, HLA-DRA, HLA-DRB1, HMGA1, HMGB1, HMGB2, HMGN2, HNRNPA2B1, HNRNPAB, HSP90AA1, HSP90AB1, HSP90B1, HSPA1A, HSPA5, HSPA8, HSPD1, HSPE1, HSPH1, ID2, ID3, IER2, IFI27, IFI6, IFIT3, IFITM3, IGF2R, IGFBP7, IGLL1, IMMP2L, INPP4B, IRF1, IRF4, ISG15, ITM2C, ITPR2, JUN, JUNB, KCNQ5, KHDRBS3, KIAA1328, KIAA1958, KIF20B, KLF2, KLF6, KNL1, KSR1, L3MBTL4, LCN6, LCP1, LDHA, LDLRAD4, LEF1, LHFPL6, LITAF, LMNB1, LMO4, LRFN2, LRIG1, LRRC8C, LST1, LTB, LYN, MALT1, MAML2, MAN1A1, MAP2K1, MAP2K2, MAP3K8, MARCHF3, MARCKS, MARCKSL1, MASTL, MBOAT2, MCL1, MCM7, MCTP1, MCTP2, MDFIC, MDK, MDM2, MED12L, MEF2A, MEF2C, MICOS10, MIF, MME, MND1, MOB1B, MPC2, MPO, MPP7, MPST, MT-CO2, MT-CO3, MT-ND5, MT1X, MTHFD1L, MXD3, MYADM, MYBL2, MYLK, MZB1, NAA38, NAMPT, NASP, NAV1, NBEA, NDUFS5, NEIL1, NFKB1, NFKBIA, NFKBIZ, NIBAN1, NIBAN3, NOP10, NPY, NRXN3, NUCKS1, NUCLEOLIN, ODC1, OSBPL3, P2RY14, P2RY8, PA2G4, PAG1, PALM2AKAP2, PAM, PARD3, PARP8, PAX5, PCDH9, PCLAF, PDE3B, PDE4B, PDE4D, PDE7A, PDE9A, PDIA6, PDZD8, PEAK1, PECAM1, PFN1, PHTF1, PIK3AP1, PIK3CD, PIK3R1, PIK3R5, PIP4K2A, PITPNC1, PKM, PLAC8, PLCB1, PLCB4, PLIN2, PLXDC2, PMAIP1, POLA1, POLE, POLR2L, POU2AF1, POU2F2, PPIA, PPM1L, PPP1R12B, PPP1R16B, PPP2R3A, PRC1, PRDX1, PRDX2, PRELID1, PRIM2, PRKCB, PRKCE, PRKDC, PRSS57, PSD3, PTK2, PTMA, PTPRD, PTPRE, PTTG1, PXDN, QTMAN, RAB11FIP1, RAD51B, RAG1, RAN, RANBP1, RAP1GAP2, RAPGEF1, RAPGEF5, RASA3, RBMS3, RCSD1, RETREG1, REXO2, RFX3, RGS2, RHOB, RIF1, RNF130, RNF220, RPL22L1, RPS6KA5, RTTN, RUBCNL, RUNX2, S100A4, S100A6, SAMD4A, SAT1, SBF2, SDK2, SEC24D, SEMA4D, SEMA6A, SERPINB1, SERPINB9, SFMBT1, SFMBT2, SH2D4B, SH3BGRL3, SH3RF3, SIPA1L1, SKI, SLC12A6, SLC2A13, SLC2A5, SLC38A1, SLC39A8, SLC43A2, SLC44A1, SLC66A2, SLC8A1, SLC9A9, SMC1A, SMC4, SMIM14, SMYD3, SNCA, SNRPG, SNTB1, SNX25, SOD1, SORL1, SOS1, SOX4, SPI1, SPRED2, SPSB1, SPTA1, SRGN, ST3GAL6, ST6GALNAC3, STARD9, STAT1, STK32B, STK33, STMN1, STXBP5, SUCLG2, SUMF1, SUPT16H, SUPT3H, SYNGR1, TACC3, TAF4B, TAFA2, TAMALIN, TBC1D32, TCF4, TCF7L2, TEX14, TFRC, TGFB1, TGFBR2, TIPARP, TLE1, TLE4, TMEM131L, TMEM14B, TMEM14C, TMEM164, TMPO, TMSB10, TMSB4X, TNF, TNFAIP3, TNFRSF21, TOX, TPI1, TPM4, TRIM24, TSC22D3, TSPAN14, TTC27, TTC7A, TUBA1A, TUBA1B, TUBA4A, TUBB, TUBB4B, TUBB6, TXNIP, UBASH3B, UBE2E2, UBE2S, UGCG, UHRF1, UST, VCL, VIM, VPREB1, VPREB3, WDFY3, WDR49, WNT9A, WRN, WWOX, YBX1, ZBTB20, ZC4H2, ZCCHC7, ZEB1, ZEB2, ZFP36, ZFP36L1, ZFP36L2, ZHX3, ZMYND8, ZNF331, ZNF367, ZNF704, ZNF804A
Column: 41588_2026_2751_MOESM4_ESM.xlsx-Table_S5-_DEA_Small_PreB-Supplementary_Table_5_Differential_Gene_Expression_Analysis_-_IFNa-treated_versus_baseline_CD34_cells_per_celltype

Paper: PMC13754601 (part 5 of 19)
